Paper: PMC6006685
Gene lists read by software from the paper's tables and supplementary files (Rummagene). Names were converted to human gene symbols, whatever the organism studied; row order is not kept.

Column: 13018_2018_Article_860.nxml--Gene_symbol
Caption: the information in the STRING database, the gene interaction network contained 542 nodes and 116**3**  The core genes and their corresponding degreeRPL18CALM3ACTG1RPS27RPL32
Genes (19): ACTG1, AP2S1, CALM3, COA8, DDX3X, DNAJA1, FCF1, GSDMB, HSPA8, RPL18, RPL6, RPLP2, RPS3A, SERPINB9, SRSF5, TMSB10, TPM2, ZNF568, ZNF786

Column: 13018_2018_Article_860.nxml--Gene
Caption: the information in the STRING database, the gene interaction network contained 542 nodes and 116**3**  The core genes and their corresponding degreeRPL18CALM3ACTG1RPS27RPL32
Genes (5): EEF1A1, FAU, GAPDH, GART, HSPA8

Column: 13018_2018_Article_860.nxml--Gene_1
Caption: the information in the STRING database, the gene interaction network contained 542 nodes and 116**3**  The core genes and their corresponding degreeRPL18CALM3ACTG1RPS27RPL32
Genes (5): EIF4E, IL6, MAPK3, RPL6, RPS3A

Column: 13018_2018_Article_860.nxml--Gene_3
Caption: the information in the STRING database, the gene interaction network contained 542 nodes and 116**3**  The core genes and their corresponding degreeRPL18CALM3ACTG1RPS27RPL32
Genes (5): ACTG1, CALM3, RPL18, RPL32, RPS27
